Paper: PMC4947588
Source: Rummagene, which extracts columns of genes from supplementary tables. Genes are given as human symbols even where the study used another organism, and not in the table's order.

Column: fimmu-07-00272.nxml--Human
Caption: then increase substantially in periodontitis or more specifically, only in aged periodontitis tissues. Table **3**  Gene expression differences in adult and aged healthy and periodontitis tissues related to average gene response patterns in healthy tissue samples from animals 3–7 years of age (correlates with 11- to 25-year-old human)Gene IDCCR1CD19CD28CD20 (MS4A1)CR2 (CD21)CTLA4FOSICAM2IGHG1IGHMIGHV2 ARH-77IGHV3 VH26IGHV4-1IGJIGKCIGKV1 HK102IGLV2 BURIGLV3 LOIIGLL1IRF4LRMPPOU2AF1SELLTNFRSF13BTNFRSF17VAV1
Genes (31): XBP1 KYNU CEACAM1 GPR65 PLAT CPD VNN1 LCP2 UBD PTH CXCL6 IGL SOD2 MUC5AC CLCA4 HS3ST1 PLAC8 TMEM156 SLU7 CXCL8 IGK SLC1A1 GLDC MDM4 PCIF1 YES1 PSME4 MS4A2 FMO2 CASP3 PHLDA1

Column: fimmu-07-00272.nxml--Unnamed_2
Genes (30): TNFRSF13B SPATA4 HLA-DOB CLDN8 SLC25A53 MMP3 COX6C AMER2 FOSB SPAST CXCL1 IL19 IGLL1 JCHAIN IGK IGH IRF4 ADCYAP1 CENPT CCL20 TENT5C IGL APOE PIP BANK1 KLRF1 LILRA1 POU2AF1 TNNI2 KLRC1

Column: fimmu-07-00272.nxml--Unnamed_0
Genes (15): IGLL1 POU2AF1 TNFRSF13B CTLA4 JCHAIN CD28 SELL IRAG2 CCR1 IRF4 FOS CD19 ICAM2 TNFRSF17 VAV1
